Paper: PMC6501286
Gene lists read by software from the paper's tables and supplementary files (Rummagene). Names were converted to human gene symbols, whatever the organism studied; row order is not kept.

Column: 13058_2019_Article_1140.nxml--ISGF3
Caption: their effect, they must bind to their specific receptor which is outlined in Fig. **1**  Transcription factor complexes and their control of interferon-stimulated genesIFITM1STAT4IRF1IRF8IDONOS2PDGFRAKRT14IRF2
Genes (7): PLSCR1, ISG15, IRF7, USP18, CISH, IFITM1, IRF3

Column: 13058_2019_Article_1140.nxml--U-ISGF3
Genes (5): IRF9, NOS2, STAT2, IRF4, STAT1

Column: 13058_2019_Article_1140.nxml--GAS
Genes (6): IFI27, IFITM1, IFI44, STAT1, IRF7, PLSCR1

Column: 13058_2019_Article_1140.nxml--Unnamed_3
Genes (9): IRF1, NOS2, IRF2, IRF8, KRT14, IDO1, STAT4, IFITM1, PDGFRA
